Paper: PMC12173768
Gene lists read by software from the paper's tables and supplementary files (Rummagene). Names were converted to human gene symbols, whatever the organism studied; row order is not kept.

Column: v1.xml-Table_1-Locus; v1.xml-Table_3-Locus; v1.xml-Table_4-Locus
Genes (12): LITAF, LIG3, NOS1AP, KCNQ1, RNF207, SLC8A1, ATP1B1, PLN, CNOT1, KCNJ2, SCN5A, KCNH2

Column: v1.xml-Table_4-Predicted_causal_gene_based_on_prior_studies
Genes (12): SCN5A, NOS1AP, NDRG4, RFFL, LITAF, KCNJ2, SLC8A1, KCNQ1, RNF207, PLN, ATP1B1, KCNH2
